Paper: PMC6089537
Gene lists read by software from the paper's tables and supplementary files (Rummagene). Names were converted to human gene symbols, whatever the organism studied; row order is not kept.

Column: v1.xml-Table_I-Chemokine
Genes (5): CXCL9, CXCL11, CXCL10, IL15, CX3CL1
